Paper: PMC3878201
Source: Rummagene, which extracts columns of genes from supplementary tables. Genes are given as human symbols even where the study used another organism, and not in the table's order.

Column: 1423-0127-20-99.nxml--Target_gene
Caption: are regulating to (I) MDR transporters-mediated (Table 1); or (II) non-MDR transporters-mediated mechanisms (Table **2**)  miRNAs reported to regulate other mediators of drug resistanceBAXBCL2miR-16↓BCL2 & SIRT1Indirect miRNA effect (through HuR): Gene expression analysis +/- miRNA mimicBMI-1CDH1miR-205↓DHFRHIPK2PTENTUBB3
Genes (7): HIPK2, DHFR, BAX, PTEN, TUBB3, CDH1, BCL2
